Paper: PMC12896928
Gene lists read by software from the paper's tables and supplementary files (Rummagene). Names were converted to human gene symbols, whatever the organism studied; row order is not kept.

Column: animals-16-00486.nxml-Table_4-Unnamed_0
Genes (27): BMP1, COL3A1, CST3, DNMT1, DNMT3B, EHMT1, EHMT2, FABP4, FN1, HAT1, HDAC1, HDAC11, HDAC2, HDAC3, HDAC4, HDAC5, HDAC6, HDAC8, KAT2B, KAT6A, KAT8, LOX, MYOD1, MYOG, SETDB2, SIRT1, TET2

Column: animals-16-00486.nxml-Table_5-Unnamed_0
Genes (8): BMP1, COL3A1, CST3, FABP4, FN1, LOX, MYOD1, MYOG
